Paper: PMC12750583
Source: Rummagene, which extracts columns of genes from supplementary tables. Genes are given as human symbols even where the study used another organism, and not in the table's order.

Column: 40001_2025_Article_3528.nxml-Table_1-Gene
Genes (7): CYGB, ZIC3, DUSP6, LOXL1, VWA1, GAPDH, IGFBP4
